Paper: PMC8215834
Gene lists read by software from the paper's tables and supplementary files (Rummagene). Names were converted to human gene symbols, whatever the organism studied; row order is not kept.

Column: 13046_2021_1999_MOESM2_ESM.xlsx-Table_S3-Table_S3_Primers_used_in_quantitative_real-time_RT-PCR
Caption: clinical characteristics of ovarian cancer patients used in the analysis were listed in Table **S1**  Additional file 2: Table S1. Clinical properties of the ovarian cancer patients used in the analysis. Table S2. Summary of the sequences of ZIP13 sgRNAs and primers for CRISPR. Table S3. Primers used in quantitative real-time RT-PCR. Table S4. The association of ZIP transporters with overall survival (OS) and progression-free survival (PFS) in patients with serous ovarian cancer. Table S5. Correlation of ZIP13 gene expression with survival in different clinical stages in ovarian cancer patients. Table S6. Correlation of ZIP13 gene expression with survival in different pathological grades in ovarian cancer patients. Table S7. KEGG pathway enrichment analysis of the ZIP13-regulated genes. Table S8. GO analysis of the biological processes associated with ZIP13-regulated genes. Table S9. GO analysis of the molecular functions associated with ZIP13-regulated genes. Table S10. KEGG pathway enrichment analysis of the ZIP13-regulated genes in ovarian cancer patients from TCGA
Genes (30): COL6A1, FN1, COL4A3, CXCL1, TRIP6, CD9, TNF, TNFSF10, MYC, IL32, JUN, SLC39A13, STAT3, IL6, GAPDH, IL1B, CXCL8, RIPK2, JUP, RXFP1, MFAP5, IL1A, FOLR3, GDF15, PTK2, ITGB8, PDGFB, TYMP, LIF, CSF1

Column: 13046_2021_1999_MOESM2_ESM.xlsx-Table_S4-Table_S4_The_association_of_ZIP_transporters_with_overall_survival_OS_and_progression-free_survival_PFS_in_patients_with_serous_ovarian_cancer; 13046_2021_Article_1999.nxml--Genes
Genes (11): SLC39A6, SLC39A8, SLC39A5, SLC39A11, SLC39A10, SLC39A13, SLC39A7, SLC39A9, SLC39A12, SLC39A1, SLC39A14
